Paper: PMC11377774 (part 9 of 9)
Source: Rummagene, which extracts columns of genes from supplementary tables. Genes are given as human symbols even where the study used another organism, and not in the table's order.

Column: 41467_2024_51767_MOESM11_ESM.xlsx-Supp_Fig_10-Supp_Fig_10j
Genes (668): CDC6, COX7B, GART, MKI67, PRKDC, RAN, SNRPA1, SET, NASP, RPL35, CDK4, LSM5, ALDOA, POLR2E, ESCO2, RPL39L, SRSF3, GSTP1, SAE1, PSMD1, RFC3, NDUFS8, MTFP1, KIF22, TPM3, COX8A, ORC6, SNRPE, UCK2, MCM6, AURKB, PSME2, COX5A, RPF2, LRR1, NUF2, ID1, THOC7, TUFM, UQCRQ, PCNA, MRPL3, NHP2, GADD45GIP1, MRTO4, ANP32B, H2AC12, PRDX2, ELP5, CDT1, CENPK, EEF1B2, CCT3, H3C3, FEN1, TOMM22, UTP18, CHCHD2, H2AX, NDUFS6, C1QBP, GTPBP4, RBM3, TXNL4A, MCM3, TKT, EIF3I, CBX5, COX17, H4C3, HSPD1, HMGB2, TFDP1, SF3B5, DNMT1, CD320, BID, SERBP1, GOT2, SUMO2, GGCT, MYBL2, MRPL57, NDUFA12, HADH, GMPS, SKA2, VIM, CENPW, MRPS15, RPL10A, ZWINT, RPL27A, H1-4, ATIC, POP7, POLR2F, FBL, AP2S1, DSN1, CLNS1A, SFXN4, RPL12, CCNB2, FXYD2, DUT, ATAD2, SLC25A6, ANAPC11, ACYP1, WDHD1, RPL15, H2AC13, TOMM40, NUTF2, FARSA, RMI2, RUVBL1, TPX2, PRMT1, H3C2, EBP, HNRNPF, RBBP4, DTL, HINT1, RPS28, PSMD14, TOMM5, EEF2, RRM2, RNASEH2A, NUP62, CCT2, NONO, NDUFS5, NUSAP1, NUDT5, CCDC34, RUVBL2, PABPC4, BANF1, FIBP, DCTPP1, MCMBP, NAA50, GAMT, HNRNPA3, CFAP20, MDH1, SNRPF, IMPDH2, PSMA2, MRPL51, TIMM23, NEDD8, LYAR, SRP9, SEC13, SKA3, POLR2H, DTYMK, ZNF22, TUBA1C, CDCA3, PHGDH, SRRT, RPL7, POLR2I, HMGB3, HSBP1, CDK6, TCERG1, PDHA1, PDCD5, RPL19, SSB, PSAT1, HMGN5, FDFT1, RBX1, AK2, RPL26L1, ELOVL5, CLSPN, PPIF, XRCC5, RFC2, NDUFB9, CDK2, UHRF1, SF3A3, SUB1, CFL1, HELLS, CYCS, AHCY, EIF4H, SEH1L, RPLP2, ELAVL1, CNP, STMN1, NDUFB6, YWHAQ, AKR7A2, TUBA1B, POLD1, RPL8, TIPIN, RNASEH2C, GAPDH, H2AC16, MRPS25, SSRP1, ROMO1, RPA2, MRPS7, RPL23A, EXO1, TIMM13, RPSA, EIF6, MSH6, RPS18, SNRNP40, FBXO5, CSE1L, FKBP1A, ILF2, RPS8, SUMO1, HNRNPC, MZT2B, CENPH, PTGES3, TFAP4, CHCHD3, PSMB8, PHF5A, TK1, RPL13A, RCC1, NIFK, LSM7, H2AZ2, RAD51C, NDUFB2, SHMT1, KLHL23, MIS18A, LDHA, SLBP, EXOSC5, HES4, POLA2, RPS5, KIF15, VDAC2, PHB1, UQCRH, TEX30, SMC4, MRPS35, H2AC14, EIF4A3, CARHSP1, SRI, H1-5, HNRNPDL, CTNNAL1, RHEB, FANCI, PTTG1, PSMD8, EEF1G, WDR76, ATF3, TXN2, FADS1, MCM7, MRPL13, DBI, SNRNP25, NABP2, DARS1, PEBP1, ESD, RAD23A, LSM6, SLC25A3, PSMB3, USP1, PSMB1, FOXM1, H2AC11, SIVA1, COX6A1, PPIA, DHX15, SMC3, MSH2, RPL14, TXN, ADSL, PPA1, PSMA6, SLIRP, CHEK1, LRRC59, RPS23, TUBB, MCM10, HPRT1, PKM, YBX1, TIMELESS, RPL22, NPM1, ITGB3BP, MCM2, RPS21, PRPF19, PNP, RSL1D1, TPI1, EWSR1, IARS1, PSMD7, SAC3D1, YBX3, NME4, ANP32A, PSMA1, DDX39A, IDH2, NDUFAB1, VAT1, NOP56, TUBG1, COPS3, MAGOHB, SLC25A5, NOP16, IFT25, HNRNPA2B1, TACC3, NCAPG, MT-ND6, SNRPD3, PRELID1, HDDC2, POMP, IPO5, CKS1B, GNG5, TBCA, CCT7, NDUFB7, EPRS1, GLO1, POLR3K, POLR2D, UBE2T, SUPT16H, ARL6IP6, RPS2, NAA38, GMNN, HNRNPAB, NAP1L1, YWHAE, DHRS4L2, EIF3L, RPA3, MDH2, ASF1B, SNRPB, FKBP3, CKS2, GNL3, THOC3, CTPS1, AKR1B1, RPL37A, MAD2L1, APEX1, SND1, SMS, RAD54L, NEIL3, TRAP1, COX7A2, XRCC6, NAA10, HDAC2, GGH, CENPM, TCF19, PARK7, RPL7A, PSMB5, PSMG1, POLR2L, RPS10, DNAJC9, MRPL11, GPI, COXFA4, RPS17, POLE3, NUCKS1, SMC1A, FDPS, RPS16, WDR18, RPS12, NME1, RPS9, VDAC1, CCT5, NTMT1, DYNC2I2, RPS24, DCUN1D5, LAGE3, DHFR, HSPA9, TMEM106C, FARSB, LSM3, YEATS4, MIF, HAT1, TYMS, CCNA2, CALM3, YARS1, NCAPH, UQCC2, RRP7A, PXMP2, BRIX1, OIP5, NOLC1, EIF2S2, RANBP1, IFI16, CENPN, PRDX1, EIF4A1, HMGB1, FAM111B, SNRPA, TMEM97, SNRPC, PKMYT1, NUDT1, STOML2, TIMM8B, RPL36A, HAUS4, MAD2L2, PSMB2, RAD51AP1, MRPL20, MTHFD1, SRSF1, GINS2, PSMA7, LMNB1, RBBP8, PSMC3, PAICS, MTCH2, RPLP1, DONSON, CDC123, HSPBP1, EBNA1BP2, IPO7, PFN1, FH, MND1, PRIM1, PSMA3, BAG1, CDCA7L, MCM5, PMAIP1, LIG1, MRPL37, SRSF7, NDUFS3, CENPU, PRDX3, RBBP7, CDCA7, BZW2, MRPL4, EXOSC8, CCNE2, XRN2, CCT6A, CCT8, MRPS34, RPS6, HMGCS1, BAZ1B, HMGN2, KIFC1, C12orf75, TOP2A, SNRPD1, SRSF2, SMPD3, CYC1, VBP1, CHAF1A, SNRPD2, HAUS1, LSM4, NCAPG2, MYC, MCM4, PGD, ACAT2, COX6C, RPS15, CDK1, MZT1, CDCA5, HNRNPU, POC1A, CDC45, RAD23B, TFAM, RPL4, PTMA, MRPS12, HMGA1, SRSF10, PSMB7, PHB2, LDHB, MRPL14, POLR2K, BTF3, HNRNPM, PGAM1, GCHFR, NAE1, DDX21, YWHAH, SKP2, RPL36, SLC1A5, UQCRC1, RPL41, RPL3, UNG, SMC2, MAGOH, RFC5, MACROH2A1, PRIM2, EEF1E1, H2AZ1, TMPO, TXNDC17, PSMA4, MTHFD2, CMSS1, MZT2A, POLD2, GPATCH4, SCCPDH, THOC6, UBE2V2, PA2G4, MNS1, HNRNPD, EZH2, TIMM50, SYNCRIP, PRPS2, NDUFV2, NUCLEOLIN, TALDO1, RRM1, RPLP0, EIF2S1, NDUFA6, HNRNPR, MRPL27, MRPL9, ACOT7, MRPL17, RPL18A, ERH, RPS3, PSME1, HNRNPA1, CCDC167, CBX1, DAZAP1, BIRC5, P4HB, UQCR11, SNRNP70, CLTA, UBA2, TPGS2, ODC1, RPS4X, NAA20, RPS14, ENO1, RPL5, PDAP1, PTBP1, RPL18, RPS29, SLC43A3, EIF5A, CCDC124, BOLA3, UBE2S, CENPF, SNRPG, PGK1, DSCC1, NOP58, RPS25, SRRM1, USP39, MRPS26, POLD3, CDCA4, NME2, SUCLG1, DKC1, ATAD5, PPIH, MRPL15, SSBP1, ANP32E, RPL27, VRK1, HMGN1, BRCA1, DEK, RPL21, MRPS23, HTATSF1, OLA1, GDI2, PSMB6, ANAPC15, RFC4, CNBP, ACTL6A, NUDC, FABP5, RNPS1, EIF1AX, PPM1G, SHMT2

Column: 41467_2024_51767_MOESM11_ESM.xlsx-Supp_Fig_10-Unnamed_36
Genes (386): PSMB2, PSRC1, TROAP, NDUFS6, H3C2, MCM3, DHFR, UQCRQ, NUCKS1, SNRPE, KIFC1, RUVBL2, PRDX2, PA2G4, PSMD14, VBP1, SLC25A5, AURKB, STMN1, SSRP1, MCM7, COXFA4, MZT1, CMC2, APOLD1, SNRPD2, RAN, ARL6IP1, MACROH2A1, NCAPD2, CALM2, TUBA1C, RPL4, FBXL5, SHCBP1, PHB2, KIF11, DIAPH3, LSM3, EIF3L, MDH1, DNMT1, RHEB, KIF20B, MND1, HADH, PSMA7, RPS16, ATAD5, KIF15, ANLN, CENPA, GNG5, CARHSP1, KIF23, TUBG1, H4C3, CDCA5, PDZD11, CCDC34, RPSA, CCND3, IDH2, PPP1CA, MYC, BANF1, CENPU, ARHGAP11A, HMGN5, CKS1B, SPC24, PPP2R5D, CALR, EMC9, RRM1, CENPW, C21orf58, SNRPG, CDCA8, TUBB4B, MIS18BP1, HNRNPR, HNRNPD, RPL36A, H2BC9, RFC4, S100A10, RPA3, HNRNPA1, RAD51AP1, SNRPB, RFC5, NASP, MTHFD1, ASPM, DCAF7, PBK, CHCHD2, CENPK, NAA38, MAD2L2, FABP5, PFN1, SUMO2, HNRNPAB, HJURP, TCF19, ENO1, KIF2C, CCNA2, RBM3, HMGB1, SAE1, NUDCD2, H1-5, ACYP1, CENPN, BUB3, KNSTRN, RPL35, CALM3, H2AC21, SRP9, PRC1, COX6A1, RPL23A, NAP1L1, MCM2, BAZ1B, NUP62, CCT7, NDC80, CDC45, DNAJC9, HMMR, SMC4, H2AZ2, UBE2T, DEPDC1B, SPC25, CDT1, C12orf75, XRCC6, SLC25A3, EZH2, COX5A, RPL27A, NUF2, CCT5, MXD3, SPAG5, MELK, E2F2, CCNF, HPRT1, CFAP20, TK1, SMC1A, CDC20, MT-ND6, TTK, OIP5, HMGN1, RAD21, CDCA7, PCNA, SNRPD3, FBXO5, RPLP1, DLGAP5, RBMX, COX17, RPLP0, ANP32E, CCNB2, ADD3, CLSPN, SFPQ, LRR1, EIF4A3, PSMA6, EXOSC8, EEF1B2, SMC2, MKI67, CKS2, KIF14, EIF5A, SKA2, TPX2, CEP55, TAF15, MAGOHB, CDKN3, CENPH, NDUFB6, RPL39L, RAD54L, SRSF3, NDUFA2, RPS2, ERH, NCAPD3, KIF18A, ANP32B, GGH, PTTG1, CBX1, GMNN, HMGB2, H2AX, LIG1, CKAP2, CKAP2L, MAD2L1, LSM4, DUT, HINT1, ECT2, VRK1, ILF2, SKA3, PKMYT1, MZT2A, KIF20A, YEATS4, SRSF10, CCNB1, CDCA4, ACTB, TTF1, BUB1B, HMGB3, RANBP1, HNRNPM, TMPO, SAC3D1, SLC1A4, PHF19, UBE2C, SNRPC, RFC3, CDK1, DDX39A, ANP32A, TRA2B, GAPDH, RALY, MZT2B, CDCA2, NEK2, HMGN2, PSMD8, DTL, SNRPF, RRM2, ATAD2, NONO, DBF4, SNRPD1, CFL1, BARD1, YWHAE, SPDL1, MAGOH, DBI, UHRF1, HIRIP3, TMEM106C, ODF2, CDC25C, CDCA3, NME2, DTYMK, TUBA1B, ASRGL1, PSMB7, HSBP1, RBBP7, SET, SHMT2, CENPE, HNRNPA2B1, PXMP2, CBX3, H2AZ1, PTMA, IFT25, POLR2K, HP1BP3, GTSE1, G2E3, ESCO2, CHEK1, PTBP1, TUBB, RBX1, PPIA, TOP2A, GLO1, HELLS, PLK1, COX6C, YWHAQ, BIRC5, DSCC1, FEN1, CEP78, PHGDH, LSM5, ID1, CCDC18, NCAPH, CKAP5, TOMM5, TACC3, ZWINT, CDC25B, INCENP, RAD51C, SRSF2, CLIC1, HNRNPF, RPS21, BUB1, MRPL51, KPNA2, H2AC16, CENPF, DCTN3, SMPD3, SRSF7, PRDX3, HMGA1, SMS, RACGAP1, NEIL3, ALDOA, RNASEH2A, NCAPG2, RPS6, ITGB3BP, H2AC13, GSTP1, POC1A, FAM111A, PDIA6, UBE2S, NUDT1, AURKA, DYNC2I2, H2AC14, LMNB1, PARPBP, CDK2AP2, KIF22, TYMS, DYNLL1, NCAPG, H3-3A, MDH2, YBX1, ANAPC11, USP1, CRIP1, NUSAP1, MCM5, DEPDC1, TALDO1, FANCI, PSMA4, PAICS, FOXM1, VIM, VPS29, CENPM, ANAPC15, HNRNPA3, PRR11, DEK, COX8A, ELOVL5, RPS18, ASF1B, FIRRM, RPS5

Column: 41467_2024_51767_MOESM11_ESM.xlsx-Supp_Fig_10-Unnamed_37
Genes (229): RNF10, GPBP1, PGM2L1, RB1, VAMP2, CD2AP, CD3E, PHF14, ACIN1, SLC38A2, DYM, ARHGEF1, FGFR1OP2, BEX4, DNAJB1, RASSF6, DDX3X, PHF20L1, JUN, TASP1, LETM1, TMOD3, NUDT4, ATP6V1H, SMG1, TAX1BP1, EIF1, TAOK3, GABARAPL2, PDCD6IP, CDKN1B, IRAG2, MAP1A, DDX6, SOX4, SF3B1, FYRD1, CCNK, STAG2, ARPP21, PIAS1, CUX1, RSF1, IL7R, SH3GLB1, CD3G, ARID4A, AQP3, RNF7, ALOX5AP, CYFIP2, GPSM3, MTIF3, CCDC91, IDH3A, IAH1, ACTR2, HBS1L, ZC3HAV1, ADAR, IFRD1, SATB1, TMEM123, NFKBIA, CRIPT, ZNF24, VCP, CACYBP, HSPA1A, NIPBL, RBM5, NR3C1, CCM2, THEMIS, MAX, ZFAND2A, TRA2A, CD1E, SERINC1, RABAC1, GADD45B, ARL4C, RNF149, BAX, MRPL18, PTDSS1, EIF1B, CCNH, USP33, TNRC6C, MPHOSPH9, AHSA1, RNASEK, RHOH, IL16, ANKRD12, RGCC, RBCK1, TIA1, TECR, DPP7, TBC1D10C, ANKRD11, SERINC3, GNA15, JUND, ARGLU1, EPHX2, UBXN1, ATG101, PAFAH1B1, NCK1, CAND1, UPF3A, SAT1, GOPC, ATRX, AKIRIN1, ACAP2, CYP2U1, S100A11, LTB, PRMT7, RPS27L, GRAP2, ARL6IP5, CNOT2, SAFB2, GRSF1, TOX4, ARID4B, TNFAIP8, AEBP1, RSBN1, H3-3B, SSH2, TBCC, BDP1, BCL11B, TGOLN2, SBDS, HSPA4, PHF3, FOXP1, FNBP1, ITGA4, MSI2, SEC11A, AZIN1, SERTAD2, DCTN4, REL, BTG1, CDK5RAP3, YIPF4, IL2RG, USP15, H2AC6, CD8A, ARMCX3, TMED4, AUP1, BRWD1, SASH3, SEPHS2, CHURC1, PCBP3, PRRC2C, PPP1R12A, PELI1, MOB4, DNAJA1, MZB1, PPP4R2, CELF2, ZEB1, TRAF3IP3, METAP1, REST, CD8B, ITGB2, BCL7A, FKBP4, GDI1, BBX, DNAJB6, SEC11C, WSB1, CD38, SECISBP2, SP110, ZAP70, DPF2, PET100, SRPK2, PRKCB, PDE7A, NKTR, RAG1, JMJD1C, NCOR1, CD52, ELF2, TRABD, CCNL1, CHD9, GRB2, ASH1L, TSC22D3, ZNF638, PNPLA2, R3HDM1, CGGBP1, CD99, MBNL1, IKZF2, MCPH1, AKAP9, BPTF, ZNF292, FTL, CD3D, MARCHF7, RBBP6, BTG2, BNIP2, RGS2, SNRPN, ARHGAP4

Column: 41467_2024_51767_MOESM11_ESM.xlsx-Supp_Fig_10-Unnamed_38
Genes (47): PNRC1, SH3BGRL3, RAC2, HLA-C, TPT1, CD3E, DDX5, SATB1, LIMD2, RPL34, CD2, CD247, RPL30, FTL, ISG20, HLA-B, TMSB4X, HLA-E, TXNIP, JUNB, CD52, RPS27, PTPRCAP, LTB, CAMK4, LSP1, ITM2A, ZFP36L1, CD69, CD37, ITM2B, CIRBP, LAPTM5, HLA-A, LAT, IL32, LCP2, EVL, ZFP36, PTPRC, B2M, EIF1, PFDN5, CD3D, BTG1, SARAF, TSC22D3

Column: 41467_2024_51767_MOESM11_ESM.xlsx-Supp_Fig_11-Unnamed_11
Genes (1496): RPL11, APEX1, DEPDC1B, COTL1, DNAJC4, PGM2L1, RHOBTB3, KTN1, CLIP3, RANBP1, PLEK, MRPL57, RAD51AP1, SPAG5, H2AC4, BNIP3, PRAM1, RAG1, AQP3, TXN2, H2AC16, ZNF493, GSK3B, KAT6B, TUBA1A, YPEL5, TM9SF2, EXOSC8, RFC4, FHL3, SMAD2, IQGAP2, CDC20, H2AZ1, RPS5, RPL26, BRIP1, NR4A1, PPP1CC, RRM1, LIMD2, CD3E, HMGB3, PPP1R10, CKAP2, FAM162A, KLF2, CLSPN, SPC24, SLC20A1, MCM3, PTMA, IMMP1L, BAZ1A, HNRNPR, ARID1A, RPL35A, SKP2, RFC3, NUDT15, BRCA1, PSMC5, FEN1, HAUS8, MZT2A, RPL12, FNBP4, TAGLN2, ARL6IP6, RACGAP1, SNRPN, NUDC, SCCPDH, UBE2T, BST2, LYL1, TTF2, DPYD, HSPA1A, PSMD14, RAD23A, TRA2B, CD164, LEF1, LZTFL1, MFAP4, RMI1, TP53INP1, SRRM1, MSI2, MAD2L1, FOS, POLE3, EEF1B2, POLR2K, MTHFD1, PLAAT4, BCL11B, LAGE3, MYO1G, UBR7, DENND10, SACK1D, ERG, SLIRP, NUP62, PIGZ, SEC63, SEC31A, ZGRF1, FBXL5, VDAC1, SLC25A5, HENMT1, PSMB2, OSBPL5, ORC6, CNN2, LGALS9, MAGED2, HSP90AA1, HINT2, EIF2S2, CASP3, GTF2I, C5orf34, NFKBIA, CDK1, SRSF2, RHNO1, CD44, IFT25, MRPL4, DCTPP1, PRIM2, LAT2, KCNAB2, NFKBIZ, GNL3, GRAP2, NUTF2, POLR2D, KLHL23, CD82, SOD1, HSD17B12, PSIP1, MGST3, ZMIZ1, SKA1, CCNB2, FABP5, RBX1, FBXO5, CYTL1, RPS4X, UHRF1, SVIP, ORAI3, DSN1, NUF2, OLA1, COA4, MZT1, JUP, CDC45, LRRC59, DTYMK, FANCD2, RBL1, TPX2, MEF2C, CEP295, MYBL2, GADD45GIP1, FXYD5, FDFT1, SUPT20H, PARVB, EIF3F, USP1, MCM4, FAIM, TMEM263, TUBA1B, INSIG1, GPX7, VRK1, POLR2L, SLBP, TECR, SPN, H1-5, SYNE2, NCAPD2, RALA, TIMELESS, CCNB1, SAT1, LYPLA1, PRC1, RPA1, RPS17, RPA3, SNRPA, MRPL20, ALKBH7, VAMP8, CIT, POLR3K, LAIR1, NEK2, DYM, LDHB, ATIC, PRDX2, ITGB1BP1, HNRNPA3, STXBP2, SOCS2, CEP350, RGS1, PCGF5, AAK1, TUFM, DDX39A, NIBAN3, SKA3, FSCN1, AP2S1, MCM5, RBM33, H2AC6, MACF1, CD99, DYNLT2B, CENPA, DDB2, CMTM8, MAL, TMBIM1, RAB11A, TOMM40, PRR5L, TPI1, SNX10, CPSF6, PRRC2B, FKBP3, HMGN5, G6PC3, LAMTOR4, RILPL2, MRPL17, LAMTOR1, MFGE8, GPN3, MTRFR, TTC17, PFN1, SETD2, PTTG1, BTG3, CLNS1A, RBBP4, RNF24, GINS1, RPA2, HSPBP1, IER2, CDC25C, PAICS, BCL2L1, RPL18, ATF3, SNRPD1, MRPS34, B2M, RHEB, DPM2, POC1A, PHB2, PRSS57, RAG2, NCAPG, RPS10, SEC11A, CD48, TMEM106C, RPS18, SET, PAFAH1B3, CENPP, PRDX4, SORL1, RBBP7, H2AC14, HLA-B, BCCIP, PDE4B, PDIA3, PRKDC, HAUS4, MDH1, TALDO1, ERH, RPL8, CPAP, TSHR, GNG5, HCST, PGD, COX8A, DDX11, VDAC2, CDK5RAP2, BUB1B, GTPBP4, OIP5, MSH6, LRRC41, KIF20B, MND1, MYADM, TAF15, FAM110A, RMI2, VPS28, IGFBP7, FIS1, KIF15, EIF1AX, DGKA, SAC3D1, OS9, HNRNPU, CDK2, AFF3, DCTN4, LDHA, SFPQ, SLC38A1, CENPK, AGPAT5, WDR83OS, ZNF292, SMARCA5, GIMAP2, RPS16, RPS19, POLD2, DBF4, RHOG, HNRNPA2B1, RNPS1, RPS24, USP47, H4C3, SPDL1, R3HDM1, BTG1, IQGAP1, TMSB10, CNP, RPSA, CD3D, SRSF11, EXO1, POLD3, NOLC1, RPL39L, TMEM147, CD244, CD2, XRCC5, IMPDH2, XPO1, ZKSCAN1, GPX4, IRF8, ODF2L, PRDX6, TIMMDC1, SMS, DCTN3, SNRPC, SYNRG, KIF11, UBB, LY6E, BOLA3, CAPG, PAG1, ANAPC11, SPC25, ELMO1, SELPLG, TESC, FRMD4A, CHEK1, SNRPG, KNTC1, CD47, CTNNB1, GPATCH4, CBX1, MT-ND1, CBX3, RAB5A, PYCARD, IKZF1, SEC62, ETV5, FYRD1, MYO7B, HNRNPAB, HELLS, RFC1, GMNN, SRSF7, SNRPE, POP7, CHD6, PLK4, GLO1, TMEM237, KIF4A, RPN2, KNSTRN, RPS3, RAD21, LAPTM4B, DUSP1, PHB1, MLH1, KIF23, PRR11, PRMT2IP, DDX17, STAT5A, TYMS, SNRNP25, RECQL, DDAH2, VIPR2, OSBPL9, RNF220, PCM1, STT3B, CYB5R4, PITHD1, TPGS2, HNRNPF, PRIM1, CD37, PGLS, CDC25B, ALG3, PRF1, KDM5A, HADH, DNAJC1, WDR76, RRP7A, MGST2, H2AC19, EMC9, SPNS3, UFC1, ABHD14B, MAGOH, TMPO, BRCA2, PSMB8, C12orf75, CAMK4, KPNA2, RPL32, HAT1, LAMTOR2, CCNT1, PITPNM2, MXD3, IGBP1, SUV39H2, DOCK8, GALNT6, NDC80, PRDX3, FANCL, TIMM10, POGZ, CHTF18, RALY, SHMT1, NUSAP1, CD1E, SVOPL, ASPM, PGK1, EWSR1, BPTF, RIN3, ALDH2, DSCC1, HSP90AB1, LSM7, CENPE, ZWINT, FGFR1OP2, CSTB, VAMP2, EBNA1BP2, CLN6, GON4L, ARID4A, MAPKAPK3, TMEM165, POMP, POLR2F, MIS18BP1, DUT, RUNX3, YWHAQ, TRANK1, RBM3, VPREB1, GUSB, HP1BP3, ATP6V1H, EXOSC9, PAFAH2, HAUS5, N4BP2, PARPBP, ID3, BTK, ITM2C, RNF130, SLC25A39, MCM6, CCDC167, FUS, ACTL6A, TIMM13, H2AX, CD1B, CDK4, SH3GLB1, TFDP2, TOX, NDUFA6, CANX, HMGB2, RBPJ, TNFRSF4, MAGOHB, CD8B, MASTL, SASS6, ACTN4, DAZAP2, ASAH1, NDUFAB1, ITGA4, KIF22, MAP7, PCMTD1, MRPS12, TGFBR2, JUNB, WDHD1, GPSM3, ALDH7A1, APRT, PSMG1, CKS1B, DNTT, MCPH1, EIF5B, DDX24, MPST, POLD4, CELF1, BSG, COMMD6, FANCI, LRRC26, STMN1, RPS2, CCT8, SSH2, MRTO4, PPP1R18, RPL27, RPL27A, LNPEP, FIRRM, CENPF, POLR2E, PEBP1, USP16, LIG1, PTCRA, CTSS, LSM6, LTAP1, MT2A, LUC7L2, PIM1, SMIM24, GLIPR2, UBE2S, RBM25, ARHGAP11A, UBE2L6, PSMB9, RNASEH2C, CSK, SUMO2, SNRPA1, EIF4EBP1, TMEM14C, MSH5, MCMBP, TSC22D3, EXD3, PHF19, SECISBP2, PTPN2, GGCT, RPL36, MAD2L2, XBP1, MICOS10, NOP16, UBE2C, GINS2, PSMA7, ENO1, CKAP5, E2F2, SNRNP40, PXMP2, RPL36AL, CTSW, SPI1, SDCCAG8, FTH1, ELP5, WEE1, UBA2, RASGRP2, GPANK1, H2AC11, HLA-DRB1, CCNB1IP1, CFAP20, NOP56, NUDT8, CMC2, RNASEH2A, IFITM2, TIMM8B, SHMT2, ACOT7, RPL14, WDR43, AURKA, BIN1, MZB1, LRRC28, SEPTIN11, AGPAT2, CLTA, CNTRL, RPL6, CGGBP1, BANF1, H1-10, PHF3, H2BC12, GTSE1, SH3TC1, S100A11, MACROH2A1, C1orf35, TMED9, ZFP36, CLEC11A, CCDC85B, MAP3K8, PPIA, ANP32B, NCKAP1L, FN3KRP, THUMPD2, TMEM97, UQCRH, CTNNAL1, SON, MPC2, PLK1, UBE2I, IL18, EMC10, CCDC14, GCNT1, EIF4A3, PTGER4, DHFR, GNG11, ACTB, PPDPF, PTP4A2, PIN1, NET1, NCF4, DTL, ESCO2, COPA, TUBB4B, NUP37, RPL3, BIRC5, PIK3R1, ERN1, KIF18A, BEX4, ODC1, LYN, SOX4, GIMAP7, UQCRQ, CLK4, PUM1, SMCHD1, USP33, MAP1A, ANKRD17, TROAP, CCT5, TOPBP1, HERC2, SPINT2, TXNDC12, NSMCE4A, NDUFAF2, DNA2, CD52, BAALC, ZNF367, FLNA, SMIM3, CDT1, UBE2N, HELZ, UNG, ERGIC1, NIN, LRRCC1, RSRP1, RO60, RPS15, SS18L2, REC8, FARSA, RPS27A, GPSM2, CD1A, MRPS23, YWHAH, GMPS, FNBP1, FTL, SMC1A, PLP2, PXYLP1, GNA15, MT-ND6, MEST, FBL, TOP2A, TRIP13, DNMT1, CHAF1A, EEF1E1, LCP1, FADS1, CDCA2, H1-0, TOMM5, VCP, TK1, AKR1B1, ECT2, ADISSP, ZNF431, IFRD1, MARCKSL1, MRPL27, SRGN, SHCBP1, HTATSF1, PBRM1, TCF19, EBP, RNF149, HLA-A, SF3A2, TSC22D1, DYNC2I2, TMEM109, ENOPH1, CALM1, SSRP1, WDR18, PSRC1, PSMB3, STOML2, CHORDC1, S100A4, PRPF19, MELK, PKMYT1, PHF5A, EGR1, CEP57, SNRPD2, MEA1, VAT1, GGH, AHCY, BZW2, EZR, EIF3G, RNF10, AP1S2, LGALS1, KLF6, PTPN6, SF3B4, MGMT, ELF2, NR3C1, PSMD1, CDKN3, FIP1L1, PSMC3, NME2, DCPS, AKR7A2, H2AC20, TUBB, NONO, ANP32E, PRNP, TNFRSF14, NOL8, RPL30, GALNT2, CLK1, SKA2, ELAVL1, TOX4, CENPH, EBPL, RHOB, SUMO3, LDLRAD4, HHEX, SLC43A3, RPL18A, NME1, SLC25A6, C21orf58, GLRX2, CISH, C1QBP, PCBD1, TPM4, GYPC, EZH2, NCAPD3, DEPDC1, CEP55, NDUFS3, RPL17, CDK5RAP3, LBR, YEATS4, NRM, PDCD5, ISYNA1, PNRC1, H2AC25, RPL35, PDLIM1, CEP85L, RCCD1, BASP1, CENPL, IDH2, ZNF714, AKAP13, PPA1, LYST, TXNIP, TPR, TGFB1, NCAPG2, COX5B, TIMP1, ITM2A, SSBP2, PTGES3, PHIP, PRELID1, PLIN3, HIVEP3, SNRPB, CD8A, FNDC3A, EVL, CDCA3, CASP8AP2, MSN, KIF2C, PDAP1, SPG7, NDE1, PPIL1, AREG, PSMB5, ASRGL1, H2AC13, DNAJB1, H2AZ2, AK2, COPS3, PHPT1, ASF1B, PNISR, SPINK2, RPS9, AKR1A1, ARID1B, DKC1, HJURP, COMT, COX6A1, MSH2, AHI1, SERINC1, NINL, ARPP21, NCAPH2, KIF20A, LETM1, RPAP2, SCAF4, HNRNPM, NPM1, FAM111A, HNRNPA0, LMNB1, CHLSN, HNRNPDL, NASP, ACYP1, CDCA7L, MBOAT7, RAD51C, RC3H1, CENPU, TBXAS1, CYCS, GAPDH, CCND2, ILF3, BNIP3L, CDCA7, TUBA1C, CTCF, NIPSNAP1, RPL34, TMEM123, UPF2, SRSF10, CMTM6, MCM7, NDUFB3, KDM5B, HLA-E, CORO1A, CENPM, CENPO, PARK7, RFC2, NUDCD2, CHCHD3, MZT2B, CD3G, CDC6, MME, EMP3, TESPA1, STK17B, CKAP2L, CHAF1B, FAM111B, TNRC6C, HNRNPA1, PGAM1, H1-2, HIF1A, LCK, INAFM1, ZRANB2, TSPYL2, ALDOA, YME1L1, SFSWAP, MCM8, GINS4, H3C8, CCNL2, ARHGDIB, BUB1, REL, AURKB, CALM3, SAE1, HYI, DYNLL1, RPL37A, DTD1, ACAT2, CD7, HILPDA, RPL19, SLC25A3, IFITM3, SMC2, RPL4, ZFP36L2, EEF1G, NEIL3, GSTP1, HINT1, NACA, PIM3, POLR2H, MTHFD2, DCXR, GMFG, CNTLN, RBL2, CTSC, JAGN1, FANCG, MT-ND4, CLIC1, RRM2, VPS29, SF1, LSP1, RPL29, OXNAD1, CCNE2, TAF1D, FOXM1, PPIF, MIS18A, NUCLEOLIN, BUB3, RIF1, CD58, CD79B, SYTL1, LSM5, DOK3, CCDC18, PRMT1, LAPTM5, MT-ND4L, PTBP1, LTB, SH3BGRL3, UBE2A, RPLP1, RANGAP1, RBM17, CRIP1, APTX, DDX3X, MT1X, RPS27, SERBP1, CDK2AP2, POLE2, DIAPH3, CENPQ, CHRAC1, H2AC17, NCOR1, HNRNPD, KLHL6, WBP11, LSM4, ABI1, PIAS1, MGLL, CCAR1, KIFC1, NAP1L1, UQCC2, SNRPD3, CRTAP, BRD7, ACY3, PDS5A, TPM3, MRPL51, CALM2, RAD54L, EEF2, LAT, TKT, TIA1, PDE7A, GRAMD1A, ZWILCH, CCDC12, MNS1, ASH1L, MPHOSPH8, MYCBP2, CARHSP1, H2AC8, PLAC8, SRSF3, GPATCH8, CD96, RPF2, TNFRSF18, NCAPH, BCLAF1, ITGB1, SUZ12, CCDC34, TTK, UBC, CAT, VIM, PSMD8, HSPB1, RCBTB2, EXOSC5, POLA2, H2BC15, EIF3E, RHOA, RIPK2, UGT3A2, PPP1CA, TIMM23, CD63, CREB1, CALR, PBK, AHSA1, RABAC1, PRPF8, HMGN2, TAX1BP1, HMMR, RPS14, ATRX, TAPBP, IL7R, RPL13A, RUFY3, RPL24, MCM2, GRSF1, HDAC7, MCM10, HSPD1, SRRT, HLA-DPA1, COMMD4, LDLR, SIVA1, SRSF5, TYROBP, PTRHD1, TRAF3IP3, RUVBL2, NAA38, SERPINB1, HOXA9, ADA, RGL4, STRAP, TPRKB, RPRD1A, LST1, RCC1, RB1, COX5A, TMEM87A, ARPC1B, TXN, CCDC124, IFITM1, MDK, PRKACB, G3BP1, TUBG1, BLOC1S1, MRPS27, CYC1, ARPC2, RPL10, TMEM50A, CENPN, UBE2E2, YBX1, H1-3, TEX30, CCNF, NUCKS1, FDPS, CDCA5, RPL5, SQSTM1, SELL, CCT6A, SARAF, MRPL40, ARHGAP19, DNAJC9, LAMP2, SNRPF, UMODL1, TMEM59, DDX21, PARP1, PES1, PECAM1, SASH3, ELOVL5, CEP152, SRP9, SMG1, EGFL7, CD34, NDUFS8, TACC3, RAB8A, STIP1, VBP1, H3C3, CENPC, PRMT2, LENG8, NAE1, IP6K2, TCF4, NPC2, CIRBP, MGME1, DDX46, POLD1, HIRIP3, CEP78, HMGN1, UGP2, LYAR, PIH1D1, MAN2A1, PFDN6, H3-3B, TRIM28, RGS10, BARD1, PKM, FBXL12, DDIT4, KIF14, NDUFB6, TMEM126A, HAUS1, VEZT, NDUFB2, NDUFS6, H1-4, ARHGEF3, HLA-DRA, DGKZ, MIF, LSM2, HMGB1, SMC3, DDX5, PSAP, DBI, CD53, NEGR1, RPL7A, ANLN, GIT2, ILF2, ODF2, FES, NME3, STAG2, PAFAH1B1, CDCA8, RAF1, PSMB6, MRPS2, BCL2L12, UTRN, C1QTNF4, LPAR6, TCF12, BLM, RPS4Y1, MOB4, PHYKPL, CXXC5, DONSON, NFE2, NOB1, HLA-DPB1, HSH2D, SF3B2, KPNB1, NDUFB11, RPL38, VDAC3, NUDT1, RBBP8, FAH, PDIA6, RANBP2, TMEM179B, PDCD6IP, CEP128, CREG1, PTPRC, PLIN2, TFDP1, SMDT1, CD74, BTG2, TIPIN, ID1, CHCHD2, DHX15, ETHE1, SMC4, CDKN2C, GLIPR1, ANP32A, P2RX1, DLGAP5, CTHRC1, PPIH, SUPT16H, RAN, PRP4K, PPIG, MDH2, RPLP0, UQCRC1, GPI, UCP2, FRMD4B, B3GNT2, NDUFS5, HSP90B1, PSME2, BAZ1B, RPL15, SERPINB6, EIF5A, RFWD3, ETFA, SLC44A1, COX6C, HMGXB4, NDUFA12, IGLL1, BRIX1, RSBN1L, PA2G4, ARHGAP25, GMDS, RPN1, JAK1, NDST3, PPM1G, GBP4, EPHX2, MRPL18, NKG7, COX17, CENPW, LUC7L3, NHP2, IRF5, THEM4, HNRNPH1, MRPL11, NUMA1, RBM6, RFC5, HPGDS, UBQLN1, CBX5, PNP, H2BC9, MED13L, ERI2, DEK, ICAM3, S1PR4, BAG1, THOC3, MRPS6, HSPA6, MSL2, CEP70, CDC5L, RPS26, DAZAP1, H3C2, CD69, HSPH1, NUDT21, CKS2, PCNA, CFL1, ZYX, JUN, PHGDH, RPL39, SLFN13, ORC1, ATAD5, MAP4K4, HMGCS1, HLA-C, HMGA1, EXOSC7, CYBA, NAPA, CUX1, TOMM22, INCENP, CNBP, ZAP70, ATAD2, H2AC21, TNFSF10, ARMCX3, NDUFB9, RPL23A, ITGB3BP, MYC, TRAPPC6A, GNAS, CDCA4, HSPA1B, XRCC6, CSE1L, EIF3A, MKI67, HPRT1, APOBEC3G, LSM3, SPTBN1, ARL6IP1, NME4, CCT2, RBM5, PHACTR4, FOSB, DYNC1H1, TSEN54, SERTAD2, CCNA2, ARL2

Column: 41467_2024_51767_MOESM11_ESM.xlsx-Supp_Fig_11-Unnamed_19
Genes (48): KPNA2, PCNA, H2AC14, H2AC6, TSC22D3, H3C2, NPM1, CDCA3, CCNB1, CDKN2D, NUSAP1, UBE2C, PTPRC, H4C3, RSL1D1, CDC20, ARHGEF7, DUT, H2AX, PTTG1, RAG1, PLK1, PKMYT1, TYMS, ARPP21, MXD1, CDK1, H2AC13, TMEM106C, NME2, GINS2, C1QBP, MIF, SATB1, ASPM, TOP2A, CRIP1, PPA1, ARL6IP1, RRM2, HMMR, BTG2, TUBB4B, CCNB2, MCM5, CYP2U1, UNG, PAICS

Column: 41467_2024_51767_MOESM11_ESM.xlsx-Supp_Fig_11-Unnamed_27
Genes (34): GAPDH, AIF1, HSPH1, MT2A, DUSP2, RPL8, STXBP2, DAPK1, IL32, NR4A1, RPLP1, ACTG1, FBLN5, MZB1, REC8, CHORDC1, ZFP36L2, HSPA1A, EEF1B2, SNRPF, TXN, PTPRC, MT1X, DAD1, ITGA4, HSP90AA1, RPL35, ADAM10, SH3BGRL3, HSPD1, H1-2, RPLP0, STMN1, HNRNPA1

Column: 41467_2024_51767_MOESM11_ESM.xlsx-Supp_Fig_11-Supp_Fig_11g
Genes (98): TTC14, TAF15, CDC25A, DTL, ZRANB2, BRD7, DSCC1, BARD1, MSH2, ARGLU1, MCM5, MCM2, SSR3, RSRP1, CASP2, INTS8, POLD3, ADAMTS1, TRA2A, NPAT, ZNF367, MTURN, GINS3, E2F1, SLBP, DONSON, GINS2, LUC7L3, CDCA7, OSBPL6, ACYP1, UHRF1, RECQL4, MCM4, NASP, RNF113A, SEC62, CCNE2, PLCXD1, ACD, CAPN7, IVNS1ABP, HELLS, SRSF7, DNAJC3, CHAF1A, USP53, RAB23, CLSPN, CEP57, SAXO6, NKTR, ZMYND19, HOXB4, WDR76, NUP43, MCM6, RMI2, RNPC3, TIPIN, CTSD, HSF2, KIAA1586, PCDH7, SKP2, CDC6, ORC1, GON7, PMS1, MRI1, DIS3, VPS72, PABIR1, ESD, APEX2, UNG, LNPEP, EIF2A, GMNN, TOPBP1, PNN, MED31, PCNA, FLAD1, INSR, HRAS, CCNE1, SLC25A36, ATAD2, OTULIN, DENND11, ANKRD10, PANK2, CHAF1B, CASP8AP2, CREBZF, CDCA7L, UBR7

Column: 41467_2024_51767_MOESM11_ESM.xlsx-Supp_Fig_11-Unnamed_44
Genes (112): NRDC, TOP2A, MAP3K2, BBS2, REEP1, CENPM, DEPDC7, PHTF1, GOLGA8B, DONSON, CREBZF, CALM2, SP1, CHML, DYNC1LI2, CALD1, SRSF5, MAN1A2, MYCBP2, NT5DC1, LMO4, TYMS, OGT, BIVM, NFE2L2, KAT2A, DNAJB4, BLM, CDKN2AIP, MBD4, ZWINT, RBBP8, ESCO2, ASF1B, ABCC5, OSGIN2, RAD51AP1, ENOSF1, MASTL, TTLL7, ABHD10, CASP2, SVIP, INTS7, CDCA5, CENPU, KAT2B, CCDC14, RAD18, POGLUT2, RAD51, GOLGA8A, UBE2T, BRCA1, RFC2, H4C3, PHIP, ZBED5, MCM8, CPNE8, TTC31, UBL3, DCAF16, CDC7, ATAD2, POLA1, COQ9, DHFR, RHOBTB3, DNA2, USP1, FEN1, H1-0, GCLM, CCDC150, EIF4EBP2, RRM2, SLC38A2, SAP30BP, CENATAC, PRIM1, SHTN1, H2AC6, FANCA, E2F8, NUP160, NSUN3, HELLS, BRIP1, FANCI, ORC3, LYRM7, EXO1, EZH2, CRLS1, ANKRD18A, DSCC1, PTAR1, RRM1, PHTF2, BMI1, PKMYT1, CENPQ, RPA2, SLF2, CPLANE1, CDC45, NAB1, RSRC2, DDIAS, RMI1, CERS6

Column: 41467_2024_51767_MOESM11_ESM.xlsx-Supp_Fig_11-Unnamed_45
Genes (131): TNPO2, NCAPD3, TUBB2A, CHEK2, ATL2, NUMA1, ARL4A, KIF20B, KIF11, MELK, CDCA8, MAD2L1, CIP2A, TUBB, CASP3, ASXL1, SMC4, CDC16, GAS1, CYTH2, BORA, KDM4A, FADD, BCLAF1, LMNB1, HMGB2, BUB3, ZNF587, TTF2, TOP2A, VPS25, PSMD11, PKNOX1, IFNAR1, TFAP2A, MND1, CCNF, BRD8, KIF23, GABPB1, NMB, JPT1, FAN1, SUCLG2, FANCD2, DNAJB1, UACA, MIS18BP1, TUBB4B, CDCA3, TRAIP, CENPL, UBE2C, H2AX, PIF1, PPP1R2, LIX1L, RDH11, SACK1D, NR3C1, HJURP, TEDC1, G2E3, HP1BP3, CDKN2C, RIDA, AP3D1, AURKB, CKAP2, IQGAP3, RANGAP1, KLF6, CDK1, CFLAR, C2orf69, HAUS8, CDR2, CDC25C, MID1, NEIL3, ZNHIT2, KATNA1, CKAP2L, CEP350, TUBA1A, TRMT2A, NUCKS1, LBR, RCCD1, NUSAP1, CCNA2, GAS2L3, TIMP1, CDKN1B, KCTD9, NDC80, DCAF7, KIF22, TUBD1, HINT3, ARHGAP19, MGAT2, KIFC1, ENTPD5, TMPO, NCAPH, NFIC, ARMC1, STIL, CBX5, DHX8, WSB1, RNF141, HIPK2, CDCA2, SAP30, PSRC1, POLQ, NCOA5, NIPBL, VTA1, ESPL1, STK17B, CFD, STAT1, TRIM59, KPNA2, SKA3, ANLN, KIF5B, CCDC107

Column: 41467_2024_51767_MOESM11_ESM.xlsx-Supp_Fig_11-Unnamed_46
Genes (151): PCF11, TLE3, CCNA2, KIF14, CEP55, PYM1, VANGL1, KMT5B, KIF2C, DZIP3, RCAN1, PSMG3, ANP32B, TMEM138, HS2ST1, HPS4, SS18, MKI67, NEK2, CKS1B, LTO1, AURKA, CCNB2, TXNRD1, RRP1, DEPDC1, ANP32E, CKAP2, NUP35, CIT, ATF7IP, TOMM34, KLF9, CENPF, AHI1, DR1, DNAJA1, CDC27, GTSE1, CKAP5, USP13, DNAJB1, FYN, ODF2, SHCBP1, GADD45A, TSN, GRK6, ZFX, NUSAP1, BIRC5, SMARCD1, TXNDC9, LMNA, G2E3, WSB1, CENPE, MDC1, E2F5, UBE2D3, BUB1, NCOA5, RERE, CDCA3, RANGAP1, NUP98, JPT1, ASXL1, GAS2L3, QRICH1, ARHGAP19, TRIP13, PBK, HP1BP3, AKIRIN2, TNPO1, LBR, RNF141, CKS2, CTNND1, SRF, ZNF207, MCM4, ANKRD40, DEPDC1B, AFDN, USP16, KIF5B, HSPA8, HMG20B, CCDC90B, SMARCB1, CDC42EP1, POC1A, ANLN, RAD51C, PIMREG, CTCF, ZC3HC1, TPX2, CFLAR, KIF20B, ZMYM1, CTNNA1, KMT5A, NCAPD2, TACC3, ECT2, CNOT10, HCFC1, SPAG5, PLK1, ARL6IP1, HMMR, SFPQ, FOXM1, PRR11, CENPA, RNF126, RNPS1, CDC20, SPTBN1, HMGB3, TSG101, THRAP3, YWHAH, CNTROB, SRSF3, CCDC88A, DLGAP5, MIS18BP1, SEPHS1, PWP1, PPP1R10, PTPN9, GOT1, POM121, PRPSAP1, BIRC2, TUBB4B, HSPA13, NUF2, CADM1, SGO2, PTP4A1, RBM8A, MZT1, CDC25B, DIAPH3, PATJ, TTK

Column: 41467_2024_51767_MOESM11_ESM.xlsx-Supp_Fig_11-Unnamed_47
Genes (106): TMEM138, TSC22D1, PSEN1, PLIN3, G3BP1, PRC1, TULP4, SYNCRIP, PPP2R2A, BTBD3, YY1, MRPS18B, DYNLL1, ELP3, WWC1, LYAR, ZNF593, NUFIP2, ANTXR1, CBX3, ANP32E, FOXK2, BAG3, STAG1, DSP, LARP7, MRPS2, TAF9, AKAP13, GATA2, CDC42, CTR9, GTF3C4, OPN3, HMGCR, RAD21, AMD1, MSL1, SRSF3, AGFG1, GNB1, CEP20, EIF4E, GSPT1, WIPF2, SLC39A10, TCERG1, KDM5B, LRIF1, KIAA0586, MTPN, KIF5B, VCL, NFIC, DCP1A, NUCKS1, RPL13A, AGPAT3, PPP6R3, DNAJB6, VANGL1, SNUPN, DEXI, PAK1IP1, LARP1, RAN, PBK, ENTREP3, ILF2, TOP1, TROAP, ODF2, DKC1, NUP37, RHEB, HSD17B11, CDKN3, PPP2CA, PTTG1, UBE2D3, ZNF281, NFIA, HIF1A, JMJD1C, GRPEL1, CWC15, FXR1, TOB2, CEP70, MRPL19, NCOA3, HSPA8, ZCCHC10, HMG20B, CDK7, TLE3, DCTN6, PCF11, ZBTB7A, KPNB1, PTMS, CNIH4, SINHCAF, KRAS, MORF4L2, ZNF24
